Paper: PMC10635571
Source: Rummagene, which extracts columns of genes from supplementary tables. Genes are given as human symbols even where the study used another organism, and not in the table's order.

Column: pgen.1011006.s010.xlsx-Sheet_1-Unnamed_1; pgen.1011006.s010.xlsx-Sheet1-Unnamed_2; pgen.1011006.s008.xlsx-Sheet_1-Unnamed_18
Caption: of contact counts (ranging from 2 to 10) between NEAT1 and its interacting transcripts (**S6 Table**)  List of NEAT1, SNHG12, HSP90B2P and NKAPP1 interacting RNAs and number of contacts in vivo.(XLSX)  Click here for additional data file
Genes (35): HOXC8 PRP4K EHMT1 DCLK2 NDUFV2 SORCS2 SKI NCKAP5 NOM1 ZMIZ1 GLIS1 AOPEP CDC42EP2 GAS6 ANXA2 AHNAK NPIPA1 LRMDA DIP2C PARP8 YIF1A SPOCK1 LAMA5 JPT1 BBX RPTOR TAF13 MBP VPS13B AFG3L2 UFM1 IMMP2L CDK14 GPRASP3 PID1

Column: pgen.1011006.s010.xlsx-Sheet_1-Unnamed_13
Genes (6): PPP1R12B HOXB3 TMEM255A LAMP2 NKAP HOXB6

Column: pgen.1011006.s008.xlsx-Sheet_1-Unnamed_4
Caption: brain tumors and gliomas [31], were found to interact with mRNAs (Fig 3C and **S4 Table**)  List of MALAT1, PID1and NEAT1 interacting RNAs in vivo.(XLSX)  Click here for additional data file
Genes (102): CAPZB PAK2 UBE2E2 PHLDB2 CHFR ROCK2 STK32B CSGALNACT1 PCM1 RIOK2 ARHGAP22 AGRN SIPA1L1 CNTNAP5 ABCC3 DGKH NRIP1 SORCS2 RNF212 CDH2 L1CAM RUNX1 ZNF250 COL12A1 ADAMTS1 MSI2 CAMK1D TRPS1 DHX15 NUCLEOLIN MCTP1 ASPH GBE1 RBM7 ZNF644 ABTB2 FAM117B TENM3 TIGD7 DCLK2 ZCCHC7 GPC5 PHF12 FLNA AKAP13 SRP9 IFT140 PABIR2 MSRA CHST11 ANKRD17 MICAL2 ROR1 FEM1C PAICS MICALL2 CDC37 MTDH H2AZ2 PTPRU G2E3 SGMS1 PDXK LAMA5 TULP4 GPSM1 DROSHA FOXP1 MT-CO1 UBQLN2 INF2 AUTS2 NF1 IFT25 POLD4 FRMD5 WASL MICU2 ARIH1 LARP1 XBP1 C10orf67 NAV3 PID1 COBL NBPF10 LPP FRMD8 MT-ND2 MRPS21 LIMS1 CBFB ANXA1 PIP4K2B EIF3E RAB3IP LIMCH1 WDR25 ANO10 NFASC MDN1 RNF38

Column: pgen.1011006.s008.xlsx-Sheet_1-Unnamed_11
Caption: brain tumors and gliomas [31], were found to interact with mRNAs (Fig 3C and **S4 Table**)  List of MALAT1, PID1and NEAT1 interacting RNAs in vivo.(XLSX)  Click here for additional data file
Genes (114): CCDC57 TPBG MTHFD1L CHM SLC6A6 CHSY3 PCOLCE2 MT-CO1 AKT1S1 TAOK3 MYH9 SPIRE2 HECW1 GFER CSNK1G2 SMURF2 FLNB ZC4H2 CBR4 MTCL3 MRPL15 SMARCC1 RPL18 AXL NOB1 FMC1-LUC7L2 PHF21A EGFR PMF1 GMNN RNF213 GBF1 FOXP1 MSH3 NACC1 MID1 DNER PTPRF DLG5 RCC1 PAQR7 SMYD3 ATP2A2 ARHGEF3 PAM DIAPH1 CDK19 OSMR KLHL15 PKM FN3K SLC4A7 HNRNPL ACVR2A MBP KLHL13 PTP4A1 TFDP1 FNIP1 HFM1 RYR2 ERG PHF3 ZBTB20 CLPTM1L DTX2 TNFAIP8 EP400 GSK3A PITPNM2 BSG TRIO GTF2IRD1 SRRM5 PHACTR1 SIL1 ZNF598 VAV2 LASP1 FSTL4 TANC1 CAMK1D FNDC3B SMURF1 RNF5 ZFR LUC7L2 RBPMS PFKFB3 RNF38 FTH1 CORO1C PDE8A IL1RAP PMF1-BGLAP LAMB1 SPIN2B DSG2 TSNARE1 EPPK1 ROGDI TONSL SLCO5A1 VASP TLE3 PILRB MARCHF7 EIF4A2 PNPLA2 PRRC2A NACC2 TDRD9 SPTBN1 NUDCD1

Column: pgen.1011006.s011.xlsx-Sheet1-Unnamed_1
Caption: alternative splicing events [34]. We found that hnRNPK knockdown significantly altered 58 splicing events (**S7 Table**)  Significant RNA alternative splicing events affected by hnRNPK knockdown, and RNA-RNA interaction of these RNA.(XLSX)  Click here for additional data file
Genes (47): LRIF1 RNF7 CD46 MAZ ALPL BTBD3 ZFAND3 GNAS TANK TNRC6A DERA HM13 RBM39 MFF PIP5K1A UAP1 SPECC1 TUSC3 CCT4 ZNF138 CDC25B SRRM1 FAM135A DLGAP1 HARS2 NAA20 RHBDD2 PDCD6 RNF19A CAST MXD4 WNK1 CKLF PCBP2 LETMD1 RABGGTB UQCRB GEMIN7 SINHCAF RHOT1 ITGB1BP1 MRPL33 SNRNP25 CHPF2 ZNF207 TCF25 CSTPP1
